Paper: PMC7047917
Gene lists read by software from the paper's tables and supplementary files (Rummagene). Names were converted to human gene symbols, whatever the organism studied; row order is not kept.

Column: medscimonit-26-e920485.nxml--Symbol
Caption: CCND1FASNACACANOS3ECE1CYP2B6SREBF1NOX1ACOX1EHHADHHADHBDECR1PGRPTGS1ESR1ARPPARGESR2GSK3BPRSS1NCOA2CHEK1AKR1B1NCOA1F7ACHEGABRA1GRIA2RELAOLR1CHRM3CHRM1CHRM4ADRA1ACHRM2CHRNA2BCL2CASP9CASP3CASP8PRKCAPON1IKBKBAHSA1MAPK8CYP3A4CYP1A1ICAM1SELEVCAM1CYP1B1ALOX5GSTP1AHRPSMD3SLC2A4NR1I3DIO1GSTM1GSTM2AKR1C3NR3C2ABATADH1BIL6MYCHPSEIER3IP1CD44EGFRVEGFAFOSEIF6PLAURB1TP63ELK1NFKBIAPORRAF1HIF1ARUNX1T1ERBB2CAV1PTGER3BIRC5DUOX2HSPB1MGAMCCNB1NFE2L2NQO1PARP1COL3A1DCAF5CHEK2HSF1CRPRUNX2RASSF1CTSDIGFBP3IGF2IRF1ERBB3NPEPPSHK2RASA1
Genes (108): ABAT, ACACA, ACHE, ACOX1, ADH1B, ADRA1A, AHR, AHSA1, AKR1B1, AKR1C3, ALOX5, AR, BCL2, BIRC5, CASP3, CASP8, CASP9, CAV1, CCNB1, CCND1, CD44, CHEK1, CHEK2, CHRM1, CHRM2, CHRM3, CHRM4, CHRNA2, COL3A1, CRP, CTSD, CYP1A1, CYP1B1, CYP2B6, CYP3A4, DCAF5, DECR1, DIO1, DUOX2, ECE1, EGFR, EHHADH, EIF6, ELK1, ERBB2, ERBB3, ESR1, ESR2, F7, FASN, FOS, GABRA1, GRIA2, GSK3B, GSTM1, GSTM2, GSTP1, HADHB, HIF1A, HK2, HPSE, HSF1, HSPB1, ICAM1, IER3IP1, IGF2, IGFBP3, IKBKB, IL6, IRF1, MAPK8, MGAM, MYC, NCOA1, NCOA2, NFE2L2, NFKBIA, NOS3, NOX1, NPEPPS, NQO1, NR1I3, NR3C2, OLR1, PARP1, PGR, PLAU, PON1, POR, PPARG, PRKCA, PRSS1, PSMD3, PTGER3, PTGS1, RAF1, RASA1, RASSF1, RB1, RELA, RUNX1T1, RUNX2, SELE, SLC2A4, SREBF1, TP63, VCAM1, VEGFA
